Paper: PMC12375822
Source: Rummagene, which extracts columns of genes from supplementary tables. Genes are given as human symbols even where the study used another organism, and not in the table's order.

Column: JCTH-13-655-s001.docx-0-MARKER
Genes (6): MRC1 TNF IL10 CD14 CD163 IL6
